Gene lists read by software from the paper's tables and supplementary files (Rummagene). Names were converted to human gene symbols, whatever the organism studied; row order is not kept.

Genes (44): TXNL1, ACAA2, SOCS6, TUBB6, POLI, IMPA2, CDH2, SNRPD1, TYMS, CYB5A, TTR, RNMT, DSEL, DSC2, PIK3C3, ATP8B1, SLC35D4, ELP2, PTPN2, GALNT1, ALPK2, ATP5F1A, ZNF532, RAB27B, CPLX4, ZNF397, CDH19, PSTPIP2, SERPINB12, SLC14A1, L3MBTL4, TPGS2, NPC1, THOC1, SERPINB2, DSG2, SERPINB13, NDUFV2, CTAGE1, NARS1, IER3IP1, TXNL4A, DSC1, PHLPP1
Column: 12864_2014_6832_MOESM1_ESM.xls-Лист1-Unnamed_1
Caption: ddPCR was implemented to measure 45 selected RNA transcripts. The gene copy number per **1**  Additional file 1: Table S1: ddPCR gene copy number. (XLS 34 KB)

Genes (39): BUB1, KIF23, LIN28B, GPC3, ISM2, BUB1B, KIF20A, ODAM, SHCBP1, ANLN, DLK1, CPLX2, HMGA2, GNG4, KLHL14, CDCA7, NCAPG, CENPA, COCH, ZIM2, DLGAP5, ANKRD1, RAD54L, NR5A1, MATN3, DKK1, CDCA2, CDC20, PGC, NCAPH, SKA1, IGF2BP1, MEP1A, IGF2BP3, HJURP, BPIFB2, CCNB2, MCM10, KIF2C
Column: 12864_2014_6832_MOESM9_ESM.xls-GOHepG2Up-Unnamed_1
Caption: 8: Table S7a. The enrichment analysis of the GO terms using WebGestalt (Additional file **9**)  Additional file 9: Table S8: Enrichment analysis of differentially expressed genes. a. Gene Ontology (GO) terms enriched in HepG2 cells in comparison to the liver according to WebGestalt analysis. b. Disease-associated gene sets enriched in HepG2 cells in comparison to the liver according to WebGestalt analysis. Table S8c. Gene Ontology (GO) terms enriched in the liver in comparison to HepG2 cells according to WebGestalt analysis. Table S8d. KEGG pathways enriched in the liver in comparison to HepG2 cells according to WebGestalt analysis. (XLS 878 KB)

Genes (38): LIN28B, KIF2C, CDC20, BUB1B, HJURP, IGF2BP1, CCNB2, MEP1A, KIF20A, NR5A1, CDCA7, DKK1, CENPA, GPC3, SKA1, GNG4, CPLX2, BPIFB2, KIF23, NCAPG, PGC, ANKRD1, RAD54L, COCH, DLGAP5, BUB1, ISM2, CDCA2, NCAPH, HMGA2, DLK1, MATN3, ODAM, SHCBP1, ANLN, KLHL14, IGF2BP3, MCM10
Column: 12864_2014_6832_MOESM9_ESM.xls-GOHepG2Up-Unnamed_4

Genes (16): CDC20, DLK1, KIF2C, BUB1B, DKK1, CENPA, RAD54L, GPC3, HMGA2, DLGAP5, PGC, LIN28B, BUB1, IGF2BP3, NR5A1, LGR5
Column: 12864_2014_6832_MOESM9_ESM.xls-DiseasesHepG2Up-Unnamed_1; 12864_2014_6832_MOESM9_ESM.xls-DiseasesHepG2Up-Unnamed_4

Genes (538): PLG, ACOT4, HSD17B6, DUSP23, DAO, SPI1, CCL14, EFEMP1, GFRA1, UGT1A6, TMEM176B, SYT12, PLIN5, CYP2C18, PTH1R, ADHFE1, RND3, NCAM2, CYP8B1, HPX, TPD52L1, RAMP1, CHRNA4, KDR, SH2D3C, ABCB11, GATM, CYP3A4, ASS1, SPINK1, IL2RB, INMT, MT1F, SLC16A2, GRAMD1C, IL6, UROC1, KCNT2, C8A, UGT1A5, CD274, CLEC4E, HPGD, AEBP1, GCK, BTBD6, ALDOB, FCAMR, THBD, AADAC, EDNRB, UGT3A1, MAPRE3, SLC6A1, ACMSD, C1S, MFSD2A, GREM2, SLCO3A1, DPT, FAM180A, CYP39A1, AQP9, CD1D, ORM1, JUNB, CLEC1B, PPP1R1A, TMSB4X, APOF, CAV2, H2BC12, RGS16, PTGFR, SLC17A3, AFM, RETREG1, NUPR1, FXYD5, SLC16A11, SLC22A1, PLA1A, RASGEF1B, ADH1A, MT1A, RNASE1, NR1I3, TNFAIP6, RHCG, KMO, GLYATL1, SLC22A10, TMEM238, HSPA6, ANGPTL6, S100A8, STAB2, BCO2, VEGFC, ENPEP, ANGPTL4, ADAMTS1, SDSL, ECHDC3, GNG11, NFIB, FBP1, MT1H, C7, TDO2, IFITM1, MLIP, PIK3C2G, SKAP1, C1QTNF1, ITIH1, CYBB, C1R, IFT27, SEPTIN4, ANXA1, UGT1A4, GLT1D1, SPARCL1, ITGA5, SLC4A4, ADRA1A, SEC14L2, CXCL14, PAMR1, CFHR5, CST7, TNFAIP2, DCN, GNMT, CCL2, CFHR3, GRB14, SLC17A4, IGFBP7, FPR1, CYP2A6, CYP4F22, ADRB2, SEC14L4, GIMAP8, COL1A1, MLPH, SERPING1, VIPR1, TNFRSF1B, ACVRL1, INHBA, ESR1, MAFB, C1QA, THRSP, EFHD1, RDH5, C8B, TYMP, SLC25A18, IYD, AGXT, PLEK, LGALS4, RARRES1, SLC28A1, DEFB1, MARCO, PON1, MME, CD163, CFHR4, GJA4, ECM2, ADGRL4, SLCO1B1, KCNK5, SLC10A1, FMO4, ENHO, GADD45G, GAS6, BCHE, CD48, CUX2, MAP7, GIMAP5, TGFB3, CALCA, PIGR, CFH, IFI16, LECT2, UGT1A1, PLAAT3, LHFPL6, BGN, GC, IRF7, SRD5A2, COL6A3, CYP2D6, TNFSF14, MT1M, THY1, HTRA1, SLC19A3, F13B, DPP7, MT1X, PLCL2, S100A12, UPB1, COL1A2, PLA2G2A, STAB1, MT1E, COL4A2, F9, CYP2J2, PTGS2, CHI3L1, MDFIC, FCN2, IFI44, COL5A1, GDF2, APOL3, GNLY, CLDN5, SDS, IL15RA, GUCY1A1, BHMT, AGXT2, CYP3A5, ANXA10, TMEM220, VCAM1, TRPM8, ABCC9, AQP1, CFHR1, RHOD, C8G, GHR, COL4A1, WNT5A, RDH16, AGMO, CYP1B1, GALC, SLA, IL33R, FGF21, CD53, CNTFR, CLDN7, IGFBP3, CYP2A7, CSF2RB, CHST2, FCN1, ATL3, TRIM68, PXDN, SYNPO, PGLYRP2, RGS5, HSD17B13, LDHB, FETUB, P4HTM, HBB, ANGPTL3, COLEC10, IGLL5, ACSL1, CLEC3B, SYNPO2, GASK1A, UGT1A10, SLCO1B3, BIN1, KRT7, BIRC3, ACSM2A, UGT1A3, PDK4, MT1G, SAA1, SLC27A5, PTGIS, GJB2, INSIG1, IGF1, MSN, IL33, C1QB, CYP1A2, ARHGDIB, CPM, DERL3, CFHR2, CCDC80, MAP3K5, DTX1, ZBTB16, GBP7, SLC46A3, SRI, FNDC5, KCNJ8, CYP2B6, COL5A3, ADH1C, ACKR3, ADRA2B, TAGLN2, PLP2, PLIN4, GBP1, C6, CGN, CLRN3, RND1, TTPA, SPP2, C1QC, CYP2E1, UGT1A7, CCL19, ACADL, ABCA8, ABLIM3, GNAO1, SLC1A1, G0S2, PEX11G, ALDH8A1, TM4SF4, KCNK1, FCN3, GIMAP4, TAT, SLC35A4, MAP1LC3A, SEMA5A, KLRB1, CTSZ, ACOT12, RSPO3, CYP4A22, FOLH1, TMEM82, TRIP6, KLKB1, CD44, OCIAD2, S100A9, CD81, RFTN1, TSC22D3, ASPG, HAO1, KNDC1, VIM, LAMB3, CYP2C8, CRP, AR, TYROBP, CXCL2, IGFALS, LTBP4, APOC4, XDH, MFAP4, CLEC11A, STEAP4, C9, COL3A1, GYPC, IRS2, CLEC4G, JCHAIN, DBH, IRF8, CDHR5, UGT1A9, COL6A2, MGP, HSD11B1, CD82, ALAS2, FMO3, GPR180, GSTA2, KNG1, GPR4, ME1, NAPRT, OSBPL1A, GLYAT, LCP2, HP, SLC22A7, CTSO, UGT2B17, IRF6, BLNK, APCS, TSTD1, IGSF9, SLPI, LUM, ALS2CL, LRRK2, PLAAT4, SELE, ACKR1, S1PR1, GSTP1, GADD45B, THNSL2, SIPA1L2, HMGCS2, GYS2, SIGIRR, USH2A, NCF4, BAAT, APLNR, CXCL12, MS4A6A, FLT1, TMEM47, CD4, BBOX1, FSTL1, PLIN1, CTSF, VNN1, ETNPPL, FGR, ETS1, CYP2C9, SNX19, TMEM176A, CHAC1, AGPAT2, ADRA1B, LRRC32, RASD1, ASPDH, OXT, CA2, OTC, GBP3, CXCL10, PRELP, TMEM204, PAPSS2, APBB1IP, HTATIP2, SHROOM3, FXYD1, HAO2, CYP4A11, RORC, GSTM1, F12, AKR7A3, IDO2, GBA3, PCK1, ITIH4, SAA2, CD93, MGLL, SLC25A47, TSPO, ASPN, HDHD5, CD14, DNAJA4, MT2A, OLFM2, SOCS3, CCDC3, SIRPA, CLEC4M, LBP, UGT1A8, CCL21, SH3BP5, CDC50B, COLEC11, NAT2, GPT, FXYD6, ARG1, PTGR1, CNDP1, PRODH, RTP3, GZMB, IGFBP5, NNMT, HABP2, HCLS1, HJV, PID1, NKG7, ABCA6, GZMA, CRHBP, HBA2, DPYS, PTPRC, SLC43A3, ECM1, MCEMP1, ANO1, GPR37, HRG, ADAMTS9, LPA, SRGN, GCGR, ADH1B, GPR88, FHL1, ACSM5, PRRG4, OIT3
Column: 12864_2014_6832_MOESM9_ESM.xls-GOLiverUp-Unnamed_1

Genes (528): RND3, PLAAT4, GPR88, HJV, RDH5, DNAJA4, ECHDC3, ABCA8, AQP1, IL2RB, GFRA1, RGS5, LBP, KMO, THRSP, IGF1, EFEMP1, COL6A3, PXDN, LUM, SLCO1B1, PAMR1, SPARCL1, ADRB2, CXCL10, COLEC11, KNG1, NUPR1, ADRA1A, GPR4, CCL2, BTBD6, ENPEP, S100A9, CNTFR, HBA2, SLC17A3, PTGR1, CYP2E1, ACMSD, HAO1, IL6, INHBA, UGT1A1, MAFB, GNG11, C1R, NAT2, TDO2, ASS1, COL3A1, NCF4, CYP2B6, TMEM238, SIGIRR, WNT5A, CD48, CD163, GYPC, KCNT2, SLC35A4, CFHR1, CLEC4G, C1QC, COL5A3, LHFPL6, RHCG, ECM2, NNMT, GBA3, MAP1LC3A, IL33, CYP2C18, MT2A, FLT1, AEBP1, ACVRL1, CD44, SYNPO2, SEC14L2, IFI16, APCS, LCP2, GASK1A, PLAAT3, GIMAP4, MGP, DEFB1, COL1A1, SOCS3, HSD17B6, PLIN5, IFT27, IL33R, GJA4, C1QA, SDSL, COL5A1, FXYD6, STEAP4, IRF6, INSIG1, KCNK5, IRS2, GLT1D1, ALAS2, S100A8, SH3BP5, SRI, PLEK, HABP2, RTP3, F12, COL1A2, GLYAT, HSD17B13, CLEC4E, VEGFC, ACADL, NCAM2, ADH1C, CLEC3B, GPT, STAB1, RGS16, SPI1, CALCA, MFSD2A, CYP1A2, ANGPTL6, RAMP1, CHRNA4, TMEM82, LECT2, ABCB11, ACSM5, MAP7, IRF7, SLC17A4, DPYS, UPB1, PON1, C1QB, CRHBP, INMT, ADH1B, EDNRB, SLC1A1, PLCL2, PIGR, OSBPL1A, TNFRSF1B, FOLH1, CLRN3, MARCO, APOL3, MAP3K5, IL15RA, SPINK1, CD4, ACKR3, GCGR, AGXT, UGT1A8, NAPRT, CD274, JUNB, CYP4A11, SLPI, FBP1, KCNK1, PLIN4, ABCA6, TMEM47, CHST2, GJB2, FMO4, CLEC1B, KRT7, MGLL, SLC22A7, SDS, ARG1, COL6A2, ETNPPL, GC, PLIN1, OCIAD2, LDHB, SEPTIN4, RSPO3, TYMP, ALS2CL, CYP2J2, SAA2, IYD, ANO1, SPP2, TAT, VIPR1, DCN, RFTN1, TRPM8, ALDH8A1, ITIH4, AQP9, GAS6, FGR, GUCY1A1, IGFALS, CFH, PRODH, FHL1, RHOD, TNFSF14, CD81, GALC, AGXT2, PTGFR, SLC10A1, IGFBP3, FETUB, CD82, HTRA1, ITGA5, CAV2, PTGIS, GZMA, GNMT, CYP2C8, PGLYRP2, TMEM204, LGALS4, VCAM1, FAM180A, VIM, RND1, ITIH1, UROC1, GZMB, ATL3, ORM1, CST7, FCN2, TSTD1, GSTP1, ACKR1, HMGCS2, AADAC, UGT1A7, KNDC1, CUX2, ADHFE1, SLC46A3, HBB, THNSL2, MT1F, GYS2, SLC19A3, GNLY, ADGRL4, SNX19, SLC43A3, RARRES1, ASPN, XDH, GPR180, CXCL12, ANGPTL3, CCDC3, BBOX1, DAO, BIN1, GADD45G, SIPA1L2, PDK4, CPM, MT1A, RDH16, USH2A, UGT1A10, OLFM2, BAAT, BGN, MT1M, FGF21, CSF2RB, GIMAP5, CYP39A1, CCDC80, SLC25A47, SLC28A1, KDR, FCN1, LRRC32, CXCL2, CYP3A5, GIMAP8, MME, SLCO3A1, KLRB1, C1S, UGT2B17, RETREG1, DBH, ADAMTS1, C8B, CYP4A22, SRGN, C1QTNF1, STAB2, AR, CYP3A4, MFAP4, MT1G, CDHR5, HCLS1, CD93, GATM, CYP4F22, HSD11B1, LTBP4, S100A12, CNDP1, CYP2A7, TGFB3, PLP2, PRELP, CD14, COLEC10, HSPA6, ABLIM3, TRIP6, P4HTM, TAGLN2, F13B, SLC16A11, F9, MCEMP1, ARHGDIB, IRF8, RASD1, FXYD5, BLNK, CDC50B, TSPO, CFHR2, SHROOM3, SEC14L4, MLPH, PLG, OIT3, IFI44, DPP7, HP, MT1H, FPR1, CTSF, SH2D3C, CHI3L1, TSC22D3, DERL3, UGT3A1, HPX, PTPRC, TTPA, SYNPO, TNFAIP2, BIRC3, DUSP23, PAPSS2, COL4A1, C8G, CTSO, SELE, HRG, GRAMD1C, G0S2, CLEC11A, OTC, C8A, PLA1A, GSTA2, EFHD1, H2BC12, FSTL1, JCHAIN, CTSZ, MAPRE3, ACOT4, PEX11G, NKG7, PIK3C2G, ADRA1B, GLYATL1, CD1D, SLC22A10, SAA1, CCL21, OXT, AKR7A3, ETS1, LRRK2, SLA, GREM2, ASPDH, ADH1A, BHMT, VNN1, GPR37, CYP2A6, CLDN7, ZBTB16, IGSF9, PCK1, ACSL1, DTX1, RNASE1, NR1I3, TMEM220, SLC4A4, GBP7, ANXA1, HPGD, SLC25A18, PTH1R, GADD45B, SEMA5A, CYP2C9, HAO2, GHR, CRP, SIRPA, C6, PRRG4, IDO2, GRB14, ASPG, CYP2D6, IGFBP5, SLC6A1, CFHR3, FNDC5, ANXA10, ALDOB, UGT1A6, RORC, APBB1IP, CLDN5, KCNJ8, SLC27A5, MSN, ECM1, ANGPTL4, TPD52L1, KLKB1, UGT1A9, SLC22A1, TYROBP, CXCL14, TNFAIP6, THY1, PPP1R1A, CFHR4, C9, ME1, CLEC4M, MT1X, BCHE, SLC16A2, CCL19, RASGEF1B, CFHR5, GSTM1, PLA2G2A, ENHO, GBP1, LAMB3, SERPING1, HTATIP2, MDFIC, THBD, CYP8B1, CGN, SKAP1, ABCC9, TMEM176B, MT1E, CHAC1, FCN3, AGPAT2, GCK, IGFBP7, UGT1A4, PTGS2, CYP1B1, DPT, ESR1, AGMO, COL4A2, TMSB4X, MS4A6A, FCAMR, APOF, ADAMTS9, NFIB, ACSM2A, AFM, TRIM68, SYT12, FMO3, TMEM176A, C7, GNAO1, CD53, GBP3, IGLL5, IFITM1, PID1, HDHD5, S1PR1, ACOT12, BCO2, TM4SF4, MLIP, CA2, CYBB, LPA
Column: 12864_2014_6832_MOESM9_ESM.xls-GOLiverUp-Unnamed_4

Genes (126): HSD17B6, C8A, PIK3C2G, C1QB, C8G, OTC, CYP2C18, ASS1, FMO4, SRD5A2, F9, ARG1, TYMP, GSTA2, C6, PAPSS2, F13B, C1R, SERPING1, C1S, UGT1A7, CYP4A11, LAMB3, BHMT, CYP2E1, GSTM1, KNG1, TGFB3, DBH, COL4A2, C8B, GATM, COL1A1, ACADL, GALC, CYP3A5, THBD, HMGCS2, UGT1A10, PLA2G2A, HYI, COL1A2, DAO, ADH1B, LDHB, DPYS, COL3A1, ACSM2A, ADH1C, F12, CFH, GPT, AGPAT2, IL6, CYP2J2, UGT1A6, CYP2C9, NNMT, ACSL1, NCAM2, RDH16, GCK, PLG, ADH1A, NAT2, C1QA, CNDP1, GYS2, KLKB1, UGT1A4, MGLL, HAO2, ME1, PTGS2, GSTP1, PON1, COL4A1, TAT, ALDOB, UGT2B17, XDH, COL5A3, SDS, AGXT2, UGT1A9, HSPA1A, CYP2C8, AGXT, PRODH, ACMSD, FMO3, C7, CYP4A22, HSD11B1, PTGIS, UGT1A5, PCK1, C1QC, KMO, IDO2, CYP2D6, FBP1, UGT1A3, CYP8B1, COL5A1, CYP3A4, UGT1A8, ACSM5, RDH5, CD1D, C9, CYP1A2, BAAT, ALAS2, TDO2, CYP1B1, UROC1, CYP2A7, UGT1A1, CD14, GBA3, CYP2A6, CYP2B6, SLC27A5, HAO1, UPB1
Column: 12864_2014_6832_MOESM9_ESM.xls-KEGGLiverUp-Unnamed_1

Genes (123): AGXT, CYP8B1, ACADL, AGXT2, DPYS, DBH, PCK1, HSD17B6, C1S, CYP2A7, F13B, C7, SLC27A5, CYP2E1, IDO2, TDO2, LAMB3, UGT1A6, PTGS2, KLKB1, CYP1B1, ARG1, PAPSS2, PLA2G2A, CYP2C9, PLG, TYMP, CYP2J2, CFH, GSTP1, PTGIS, FMO3, ACSM2A, BHMT, AGPAT2, TAT, COL5A1, IL6, COL5A3, GCK, PRODH, UGT1A1, CYP3A4, CYP4A11, GATM, SERPING1, HYI, XDH, PIK3C2G, GBA3, CYP3A5, COL4A1, UGT1A9, C1R, CYP2C18, C8B, KMO, CYP4A22, C1QB, HMGCS2, ASS1, C8A, ACSL1, ADH1C, UPB1, C9, LDHB, ACSM5, ADH1A, C8G, NNMT, F9, UGT1A10, RDH5, TGFB3, CYP2A6, FBP1, GSTM1, THBD, HAO1, KNG1, UGT1A8, HSPA1A, OTC, CD1D, GSTA2, COL1A2, C1QA, ALDOB, NAT2, CYP1A2, GYS2, ALAS2, PON1, C1QC, FMO4, ADH1B, MGLL, UGT2B17, UGT1A4, COL3A1, CYP2C8, UGT1A7, ACMSD, NCAM2, CD14, F12, ME1, BAAT, HSD11B1, UROC1, GALC, HAO2, SDS, COL4A2, C6, RDH16, GPT, CYP2D6, CNDP1, COL1A1, DAO, CYP2B6
Column: 12864_2014_6832_MOESM9_ESM.xls-KEGGLiverUp-Unnamed_4

Genes (16): YWHAZ, ACTB, ABL1, GAPDH, SRSF4, EEF1A1, TBP, HPRT1, RPL13A, SDHA, UBC, HMBS, TUBB, RPL41, RPL32, PPIB
Column: 12864_2014_6832_MOESM3_ESM.xls-Лист1-Table_S3_List_of_the_housekeeping_genes
Caption: at least one of them. For the 17 housekeeping genes listed in Additional file **3**  Additional file 3: Table S3: List of the housekeeping genes. (XLS 8 KB)

Paper: PMC4378340 (part 2 of 2)
